Gene lists read by software from the paper's tables and supplementary files (Rummagene). Names were converted to human gene symbols, whatever the organism studied; row order is not kept.

Genes (12): CALCA, CCL2, CCL5, IL10, IL13, IL17A, IL2, IL3, IL4, IL5, IL6, TNF
Column: v1.xml-Table_I-Analyte_pg_mL; v1.xml-Table_III-Analyte_pg_mL

Paper: PMC5026972
